Paper: PMC12238561 (part 3 of 17)
Source: Rummagene, which extracts columns of genes from supplementary tables. Genes are given as human symbols even where the study used another organism, and not in the table's order.

Column: 42003_2025_8460_MOESM2_ESM.xlsx-IDs_S05_LF_C2_3h-Unnamed_5
Genes (1737): AACS, AARS1, ABAT, ABCB7, ABCC3, ABCE1, ABCF1, ABHD10, ABHD11, ABHD14B, ABHD6, ACAA1, ACAA2, ACACA, ACAD9, ACADM, ACADS, ACADSB, ACADVL, ACAT1, ACAT2, ACBD3, ACBD5, ACIN1, ACLY, ACO1, ACO2, ACOX1, ACP1, ACSF2, ACSL1, ACSL3, ACSL4, ACSL5, ACSS1, ACSS2, ACTB, ACTN1, ACTN4, ACTR1B, ACTR2, ACTR3, ACY1, ACY3, ADA, ADAM10, ADAM9, ADAR, ADD1, ADD3, ADH1C, ADH5, ADI1, ADPRS, ADSL, AFDN, AFG3L2, AGFG1, AGMAT, AGPS, AGR2, AGR3, AGRN, AHCY, AHCYL1, AHNAK, AHSA1, AIFM1, AIMP1, AK1, AK2, AK3, AK4, AKR1A1, AKR1B10, AKR1C1, AKR1C3, AKR7A2, AKR7A3, ALB, ALDH16A1, ALDH18A1, ALDH1A1, ALDH1B1, ALDH2, ALDH3A1, ALDH3A2, ALDH6A1, ALDH7A1, ALDH9A1, ALDOA, ALDOB, ALDOC, ALYREF, ANKS4B, ANP32A, ANP32B, ANPEP, ANXA1, ANXA10, ANXA11, ANXA13, ANXA2, ANXA3, ANXA4, ANXA5, ANXA7, AOC1, AP1B1, AP1M2, AP2A1, AP2B1, AP2M1, AP3B1, APAF1, APEH, APEX1, API5, APMAP, APOA1, APOA4, APP, APPL2, APRT, ARCN1, ARF3, ARF4, ARF5, ARFGAP2, ARFGAP3, ARFGEF1, ARFIP1, ARHGAP1, ARHGAP18, ARHGDIA, ARHGEF10L, ARHGEF16, ARL1, ARL6IP5, ARL8B, ARMC1, ARPC1B, ARPC2, ARPC4, ARPC5, ARRB1, ASAH1, ASL, ASPH, ASS1, ATAD3A, ATIC, ATL2, ATL3, ATOX1, ATP13A1, ATP1A1, ATP1B1, ATP1B3, ATP2A2, ATP2B1, ATP5F1A, ATP5F1B, ATP5F1C, ATP5MG, ATP5PB, ATP5PD, ATP5PF, ATP5PO, ATP6V1A, ATP6V1B2, ATP6V1C1, ATP6V1D, ATP6V1E1, ATP8B3, ATXN2, ATXN2L, AUH, BAG6, BAIAP2L1, BAX, BCAP31, BCAR1, BCAS1, BDH1, BDH2, BKGD, BLVRB, BOLA2B, BPNT1, BRI3BP, BROX, BSG, BTF3, BUB3, BZW1, BZW2, C1QBP, C1orf116, C6orf132, CA2, CAB39, CACYBP, CAD, CALM1, CALML4, CALR, CALU, CAMK2D, CAMK2G, CAMSAP3, CAND1, CANX, CAP1, CAPG, CAPN1, CAPN2, CAPN5, CAPNS1, CAPRIN1, CAPZA1, CAPZA2, CAPZB, CARM1, CARMIL1, CARS1, CASK, CASP3, CASP6, CAST, CAT, CBR1, CBX5, CC2D1A, CCAR1, CCDC47, CCDC88C, CCT2, CCT3, CCT4, CCT5, CCT6A, CCT7, CCT8, CD2AP, CD44, CD59, CD63, CD9, CDC37, CDC42BPB, CDC50A, CDH1, CDH17, CDHR2, CDHR5, CDK11B, CDK5RAP3, CDKN2AIP, CDV3, CEMIP2, CEP290, CERT1, CES2, CFL1, CGN, CHCHD3, CHCHD4, CHD3, CHGA, CHMP1A, CHMP2B, CHMP4B, CHP1, CIAPIN1, CKAP4, CKMT1B, CLCA1, CLIC1, CLIC4, CLINT1, CLMN, CLPP, CLTA, CLTB, CLTC, CMAS, CMBL, CMPK1, CNDP2, CNN2, CNN3, CNOT1, CNOT12, CNPY2, COA3, COASY, COG4, COG5, COL17A1, COMT, COPA, COPB1, COPB2, COPE, COPG1, COPS2, COPS3, COPS4, COPS5, COPS6, COPZ1, COQ6, COQ9, CORO1B, CORO1C, CORO7, COTL1, COX4I1, COX5A, COX5B, COX6B1, COX6C, COXFA4L3, CPD, CPNE1, CPNE3, CPS1, CPSF6, CPT1A, CPT2, CRACD, CRAT, CRYBG1, CRYBG2, CRYL1, CRYZ, CS, CSDE1, CSE1L, CSNK2A1, CSNK2A2, CSNK2B, CSRP1, CST3, CSTB, CSTF2, CTBP1, CTNNA1, CTNNB1, CTNND1, CTSA, CTSB, CTSD, CTSE, CTSH, CTSS, CTSZ, CTTN, CUL3, CXADR, CYB5A, CYB5B, CYB5R1, CYB5R3, CYBRD1, CYC1, CYCS, CYFIP1, CYP2S1, CYP51A1, CZIB, DAD1, DARS1, DARS2, DAZAP1, DBI, DBNL, DCD, DCPS, DCTD, DCTN1, DCTN2, DCTN3, DCTPP1, DDAH1, DDAH2, DDB1, DDOST, DDRGK1, DDX1, DDX17, DDX21, DDX23, DDX39B, DDX3X, DDX42, DDX46, DDX5, DDX6, DECR1, DEK, DFFA, DGKA, DHCR7, DHODH, DHRS11, DHRS4, DHX15, DHX9, DIABLO, DIAPH1, DIAPH2, DKC1, DLAT, DLD, DLG1, DLST, DMBT1, DNAH6, DNAJA2, DNAJB1, DNAJB11, DNAJC10, DNAJC13, DNAJC2, DNAJC3, DNAJC7, DNM1L, DNM2, DOCK7, DPM3, DPP3, DPP4, DPP7, DPYSL2, DSC2, DSG2, DSP, DSTN, DTYMK, DUSP3, DYNC1H1, DYNC1I2, DYNC1LI1, DYNC1LI2, DYNC2H1, DYNLL2, ECH1, ECHDC1, ECHS1, ECI1, ECI2, EDC4, EEA1, EEF1A1, EEF1B2, EEF1D, EEF1G, EEF2, EFHD2, EFTUD2, EHD1, EHD4, EHHADH, EIF1AX, EIF2A, EIF2B1, EIF2S1, EIF2S2, EIF2S3, EIF3A, EIF3B, EIF3CL, EIF3E, EIF3F, EIF3G, EIF3I, EIF3J, EIF3L, EIF3M, EIF4A1, EIF4A2, EIF4A3, EIF4B, EIF4E, EIF4G1, EIF4G2, EIF4H, EIF5, EIF5A, EIF5B, EIF6, ELAVL1, ELMOD2, ELOB, ELOC, EMC2, EML4, ENO1, ENSA, ENTPD5, EPB41, EPB41L1, EPB41L2, EPB41L3, EPCAM, EPHX1, EPHX2, EPPK1, EPRS1, EPS15, EPS15L1, EPS8, EPS8L2, EPS8L3, ERAP1, ERGIC1, ERH, ERLIN2, ERMP1, ERO1A, ERP29, ERP44, ESYT1, ESYT2, ETF1, ETFA, ETFB, ETFDH, ETHE1, EVPL, EWSR1, EXOC3, EXOC4, EZR, F11R, FABP1, FABP2, FABP5, FADS2, FAM114A1, FAM120A, FAM3C, FARSA, FARSB, FASN, FASTKD4, FBL, FBLIM1, FBP1, FBXO2, FCGBP, FCSK, FDFT1, FDPS, FDXR, FH, FHL2, FKBP3, FKBP4, FLII, FLNA, FLNB, FUBP1, FUBP3, FUT3, G3BP1, G3BP2, G6PD, GABARAP, GAK, GALE, GALM, GALNT1, GALNT3, GALNT6, GALNT7, GALT, GANAB, GAPDH, GAPVD1, GARS1, GART, GATM, GBA1, GBE1, GCC2, GCLC, GCN1, GCNT3, GDA, GDI1, GDI2, GDPD3, GET3, GFPT1, GFUS, GGCT, GIP, GLB1, GLO1, GLOD4, GLRX, GLRX3, GLS, GLUD1, GMDS, GMPPB, GMPR2, GNA11, GNA13, GNAI3, GNAS, GNB2, GNPNAT1, GOLGA2, GOLGA3, GOLGA4, GOLGB1, GOLM1, GORASP2, GOT1, GOT2, GPA33, GPD1L, GPD2, GPHN, GPI, GPRC5A, GPS1, GPX2, GPX4, GRB2, GRHPR, GRID2, GRN, GRPEL1, GSDMB, GSN, GSPT1, GSR, GSS, GSTA1, GSTK1, GSTM1, GSTM3, GSTO1, GSTP1, GSTT1, GTF2I, GTPBP4, GUK1, H1-0, H1-3, H1-5, H2AC21, H2BC17, H2BC18, H3C12, H4C16, HADH, HADHA, HADHB, HAGH, HARS1, HCCS, HDGF, HDGFL2, HDLBP, HEBP1, HEBP2, HECTD3, HEPH, HEXA, HEXB, HGS, HIBADH, HIBCH, HID1, HINT1, HINT2, HIP1R, HK2, HKDC1, HLA-A, HLA-C, HLA-DRA, HLA-DRB1, HLA-G, HMGA1, HMGB1, HMGB2, HMGCL, HMGCS1, HMGN1, HMOX1, HMOX2, HNRNPA1, HNRNPA2B1, HNRNPA3, HNRNPAB, HNRNPC, HNRNPD, HNRNPDL, HNRNPF, HNRNPH1, HNRNPH3, HNRNPK, HNRNPL, HNRNPM, HNRNPR, HNRNPU, HNRNPUL1, HNRNPUL2, HP1BP3, HPCAL1, HPGD, HPRT1, HS1BP3, HSD17B10, HSD17B11, HSD17B12, HSD17B2, HSD17B4, HSD17B8, HSDL2, HSP90AA1, HSP90AB1, HSP90B1, HSPA1A, HSPA4, HSPA4L, HSPA5, HSPA8, HSPA9, HSPB1, HSPD1, HSPE1, HSPG2, HSPH1, HUWE1, HYOU1, IARS1, IARS2, IDH1, IDH2, IDH3A, IDH3B, IDH3G, IDI1, IGBP1, IGF2BP2, IGF2R, IGFBP2, IL1RN, ILF2, ILF3, ILK, IMMT, IMPA1, IMPDH2, INF2, IPO4, IPO5, IPO7, IQGAP1, IQGAP2, IRF2BP2, IST1, ITGA6, ITGB1, ITGB4, ITLN1, ITPA, ITPR3, IVD, JPT1, JPT2, JUP, KARS1, KHDRBS1, KHSRP, KIAA1217, KIF13B, KIF5B, KLC4, KPNA4, KPNB1, KRAS, KRT1, KRT10, KRT14, KRT18, KRT19, KRT2, KRT20, KRT5, KRT6B, KRT7, KRT8, KRT82, KRT9, KTN1, L2HGDH, LACTB2, LAD1, LAMP1, LAMTOR1, LAMTOR2, LAP3, LARP1, LARS1, LASP1, LBR, LDHA, LDHB, LDLR, LEMD2, LETM1, LGALS3, LGALS3BP, LGALS4, LIMA1, LIN7C, LLGL2, LMAN1, LMAN2, LMNA, LMNB1, LMNB2, LMO7, LNPK, LOC102724023, LONP1, LPP, LRBA, LRP1, LRPAP1, LRPPRC, LRRC1, LRRC47, LRRC59, LRRFIP1, LSM4, LSM6, LSR, LSS, LTA4H, LTF, LUC7L2, LY75, LYN, LYPLA1, LYPLA2, LYRM7, LYZ, M6PR, MACROH2A1, MACROH2A2, MAN2A1, MANF, MAOA, MAOB, MAP2K1, MAP2K3, MAP4, MAPK3, MAPRE1, MAPRE2, MARCKS, MARCKSL1, MARK2, MARS1, MAT2A, MAT2B, MATR3, MAVS, MBOAT7, MCCC1, MCCC2, MCM3, MCM6, MCTS1, MCU, MDH1, MDH2, ME1, ME2, MEP1A, MESD, METAP1, METAP2, MGAT5, MIA2, MICOS13, MICU2, MIF, MISP, MLEC, MME, MMUT, MOGS, MPI, MPST, MRPL1, MRPL12, MRPL22, MRPL37, MRPL44, MRPL9, MRPS18B, MRPS22, MRPS27, MRPS31, MRPS34, MRPS7, MT-CO2, MTA2, MTAP, MTCH2, MTDH, MTHFD1, MTTP, MUC1, MUC13, MUC17, MUC2, MUC3A, MUC5AC, MUC6, MVD, MVP, MYCBP, MYDGF, MYH14, MYH16, MYH9, MYL1, MYL12B, MYL6, MYO15B, MYO18A, MYO1A, MYO1C, MYO1D, MYO1E, MYO6, MYO7B, MYOF, NAA15, NACA, NAGA, NAGK, NAMPT, NANS, NAP1L4, NAPA, NAPRT, NARS1, NASP, NCBP1, NCEH1, NCKAP1, NDRG1, NDRG3, NDUFA13, NDUFA5, NDUFA6, NDUFA9, NDUFB10, NDUFC2, NDUFS1, NDUFS2, NDUFS5, NDUFS6, NDUFS8, NDUFV1, NEK9, NENF, NEU1, NFKB1, NHERF1, NHP2, NHSL3, NIBAN1, NIBAN2, NIT2, NME1, NME2, NME3, NMT1, NNT, NOC2L, NOMO1, NONO, NOP2, NOP56, NOP58, NPC2, NPEPPS, NPM1, NQO1, NSDHL, NSF, NSFL1C, NSUN2, NT5C3A, NUCB1, NUCLEOLIN, NUDC, NUDCD1, NUDCD2, NUDT21, NUDT5, NUMA1, NUMB, NUP155, NUP62, NUP98, NUTF2, OAT, OCIAD1, OCIAD2, OCLN, OGDH, OLA1, OLFM4, OPA1, OPLAH, OSBP, OTC, OTUB1, OXA1L, OXCT1, OXSR1, P4HA1, P4HA2, P4HB, PA2G4, PABPC1, PABPN1, PACSIN2, PACSIN3, PAFAH1B1, PAFAH1B2, PAICS, PAIP1, PAK2, PARK7, PARP1, PARP4, PAXX, PBDC1, PC, PCBD1, PCBP1, PCCA, PCK1, PCK2, PCMT1, PCNA, PCNP, PCYOX1, PCYT1A, PCYT2, PDAP1, PDCD10, PDCD4, PDCD6, PDCD6IP, PDHA1, PDHB, PDIA3, PDIA4, PDIA6, PDK1, PDLIM1, PDLIM2, PDLIM5, PDS5B, PDXDC1, PDXK, PEBP1, PEPD, PEX11B, PFAS, PFDN1, PFDN2, PFKFB2, PFKL, PFKP, PFN1, PGAM1, PGAM5, PGD, PGK1, PGK2, PGLS, PGM1, PGM2, PGM3, PGRMC1, PGRMC2, PHB1, PHB2, PHGDH, PICALM, PIGR, PIR, PITPNA, PITPNB, PITRM1, PKD1, PKM, PKP2, PKP3, PLAA, PLBD1, PLCB3, PLEC, PLIN3, PLOD1, PLOD2, PLOD3, PLPBP, PLS1, PLS3, PLXNB2, PML, PMM2, PMPCA, PMPCB, PMVK, PNN, PNP, PNPO, POF1B, PON2, POR, PPA1, PPA2, PPCS, PPIA, PPIB, PPID, PPIF, PPL, PPM1G, PPME1, PPP1CA, PPP1CB, PPP1R13L, PPP1R7, PPP2CB, PPP2R1A, PPP3CA, PPP4R1, PPP6R1, PPP6R3, PRDX1, PRDX2, PRDX3, PRDX4, PRDX5, PRDX6, PREP, PRKAG1, PRKAR2A, PRKCSH, PRKDC, PRKRA, PRPF19, PRPF31, PRPF40A, PRPF6, PRPF8, PRPS1, PRPS2, PRPSAP2, PRR15, PRRC1, PRRC2C, PRSS2, PRXL2A, PRXL2B, PSAP, PSAT1, PSMA1, PSMA2, PSMA3, PSMA4, PSMA5, PSMA6, PSMA7, PSMB1, PSMB2, PSMB3, PSMB4, PSMB5, PSMB6, PSMB7, PSMB8, PSMC1, PSMC2, PSMC3, PSMC4, PSMC5, PSMC6, PSMD1, PSMD10, PSMD11, PSMD12, PSMD13, PSMD14, PSMD2, PSMD3, PSMD4, PSMD6, PSMD7, PSME1, PSME2, PSME3, PSPC1, PTBP1, PTCD3, PTGES3, PTGR1, PTP4A1, PTPN12, PTPRF, PUF60, PXN, PYCARD, PYCR1, PYGB, PYM1, QARS1, QDPR, QSOX1, RAB10, RAB11B, RAB14, RAB1A, RAB1B, RAB25, RAB27A, RAB27B, RAB2A, RAB35, RAB3GAP2, RAB5C, RAB6A, RAB7A, RAC1, RACK1, RAD23B, RAD50, RALB, RALY, RAN, RANBP2, RANGAP1, RAP1B, RAP2B, RARS1, RBBP4, RBBP7, RBM12, RBM14, RBM25, RBM4, RBM47, RBM8A, RBMX, RBP2, RCC1, RCC2, RCN1, RDH11, REEP6, REG4, RETSAT, RHOA, RHOF, RHOT2, RHPN2, RMDN1, RNASE1, RNASET2, RNF213, RNH1, RNMT, RNPEP, RO60, ROCK2, RPIA, RPL10, RPL10A, RPL12, RPL13, RPL13A, RPL14, RPL15, RPL17, RPL18, RPL18A, RPL19, RPL21, RPL22, RPL23, RPL23A, RPL24, RPL26, RPL27, RPL27A, RPL28, RPL3, RPL30, RPL31, RPL32, RPL34, RPL35A, RPL36, RPL36AL, RPL38, RPL4, RPL5, RPL6, RPL7, RPL7A, RPL8, RPLP0, RPLP2, RPN1, RPN2, RPS10, RPS11, RPS12, RPS13, RPS14, RPS15A, RPS16, RPS17, RPS18, RPS19, RPS2, RPS20, RPS21, RPS23, RPS25, RPS27A, RPS27L, RPS28, RPS3, RPS3A, RPS4X, RPS5, RPS6, RPS6KA1, RPS6KA3, RPS7, RPS8, RPS9, RPSA2, RRAS, RRBP1, RRM1, RSL1D1, RTCB, RTN4, RTRAF, RUVBL1, RUVBL2, S100A10, S100A11, S100A13, S100A14, S100A16, S100A4, S100A6, SACK1H, SAE1, SAFB, SAFB2, SAMM50, SAR1B, SARNP, SARS1, SARS2, SART3, SBDS, SCAMP3, SCARB2, SCD, SCO2, SCP2, SCRIB, SCRN1, SDCBP, SDCBP2, SDF4, SDHA, SDHB, SEC13, SEC16A, SEC22B, SEC23A, SEC23IP, SEC24B, SEC24C, SEC31A, SEC61A1, SEC61B, SEC62, SELENBP1, SEPHS2, SEPTIN11, SEPTIN2, SEPTIN7, SEPTIN9, SERBP1, SERPINA1, SERPINB1, SERPINB5, SERPINB6, SERPINB9, SERPINH1, SET, SF1, SF3A1, SF3A3, SF3B1, SF3B2, SF3B3, SFN, SFPQ, SFXN1, SFXN3, SGPL1, SH3BP1, SH3GL1, SH3GLB2, SH3KBP1, SHMT1, SHMT2, SHROOM3, SI, SIAE, SKP1, SLC12A2, SLC12A7, SLC16A1, SLC16A3, SLC25A13, SLC25A24, SLC25A3, SLC25A5, SLC2A1, SLC39A14, SLC3A2, SLC4A4, SLC5A1, SLC67A1, SLC6A8, SLK, SMARCA5, SMC1A, SMC3, SMIM24, SMS, SND1, SNRNP200, SNRNP70, SNRPA1, SNRPB2, SNRPD1, SNRPD2, SNRPD3, SNRPF, SNTB1, SNX1, SNX12, SNX2, SNX6, SOD1, SON, SORD, SPAG9, SPATS2L, SPCS2, SPINK1, SPINT1, SPR, SPTAN1, SPTBN1, SPTLC1, SPTLC2, SQOR, SRI, SRP14, SRP68, SRP72, SRPRA, SRPRB, SRRM2, SRRT, SRSF1, SRSF2, SRSF3, SRSF5, SRSF6, SRSF7, SRSF9, SSB, SSH3, SSR1, SSRP1, ST13, ST14, STARD10, STAT1, STBD1, STIP1, STK26, STK39, STMN1, STOML2, STRAP, STT3A, STT3B, STX7, STXBP3, SUB1, SUCLA2, SUCLG1, SUCLG2, SUGT1, SULT1A3, SULT2A1, SUN1, SUPT16H, SURF4, SVIL, SWAP70, SYAP1, SYNCRIP, SYNJ2BP, SYPL1, TACC2, TACSTD2, TAF15, TAGLN2, TALDO1, TARDBP, TARS1, TBC1D8B, TBCA, TBCB, TBL2, TCEA1, TCERG1, TCOF1, TCP1, TECR, TES, TF, TFAM, TFF2, TFF3, TFG, TFRC, THEM6, THOP1, THRAP3, TIMM44, TJP1, TJP2, TJP3, TKFC, TKT, TLN1, TM9SF3, TM9SF4, TMCO1, TMED10, TMED2, TMED4, TMED5, TMED7, TMED9, TMEM181, TMEM205, TMEM214, TMEM43, TMF1, TMOD3, TMPO, TMT1B, TMX1, TNPO1, TOM1, TOMM40, TOMM5, TOMM70, TOP1, TOR1AIP1, TP53I11, TP53I3, TPD52, TPD52L2, TPI1, TPM1, TPM3, TPM4, TPMT, TPP2, TPR, TPT1, TRA2B, TRAM1, TRAP1, TRAPPC11, TRAPPC3, TRIM25, TRIM28, TRIM29, TRIR, TRMT10C, TSFM, TSG101, TSN, TSNAX, TSPAN8, TST, TTC1, TTC38, TTLL12, TUBA1B, TUBA1C, TUBA4A, TUBB, TUBB4B, TUFM, TWF1, TWF2, TXLNA, TXN, TXNDC17, TXNDC5, TXNL1, TXNRD1, UACA, UBA1, UBA2, UBA3, UBA6, UBAP2L, UBE2I, UBE2K, UBE2L3, UBE2M, UBE2N, UBE2V1, UBE2Z, UBR4, UBXN1, UBXN4, UFL1, UGDH, UGGT1, UGP2, UGT1A1, UGT2B17, ULK1, UMPS, UNC45A, UPF1, UQCRB, UQCRC1, UQCRC2, UQCRFS1, UQCRH, USO1, USP14, USP15, USP5, USP7, USP9X, VAMP3, VAPA, VAPB, VARS1, VASP, VAT1, VBP1, VCL, VCP, VDAC1, VDAC2, VDAC3, VIL1, VILL, VNN1, VPS13C, VPS26A, VPS29, VPS35, VPS37B, VPS4B, VSNL1, VTA1, VWA5A, WASF2, WASL, WDR1, XPNPEP1, XPO1, XPO7, XRCC5, XRCC6, YARS1, YBX1, YES1, YLPM1, YTHDF2, YWHAB, YWHAE, YWHAH, YWHAQ, YWHAZ, ZEB2, ZFR, ZG16, ZNF207, ZRANB2, ZYX

Column: 42003_2025_8460_MOESM2_ESM.xlsx-IDs_S06_OPN_C2_3h-Unnamed_5
Genes (1751): AACS, AARS1, AARS2, ABAT, ABCC3, ABCD3, ABCF1, ABHD10, ABHD11, ABHD12, ABHD14B, ABI1, ABLIM1, ACAA1, ACAA2, ACACA, ACAD9, ACADM, ACADS, ACADSB, ACADVL, ACAT1, ACAT2, ACBD3, ACBD5, ACIN1, ACLY, ACO1, ACO2, ACOT11, ACOT2, ACOX1, ACP1, ACSF2, ACSF3, ACSL1, ACSL3, ACSL4, ACSL5, ACSS1, ACSS2, ACTB, ACTN1, ACTN4, ACTR1B, ACTR2, ACTR3, ACY1, ACY3, ADA, ADAM10, ADAM9, ADAR, ADD1, ADD3, ADH1C, ADH5, ADI1, ADIRF, ADK, ADSL, ADSS2, AFDN, AFG3L2, AGFG1, AGK, AGMAT, AGPS, AGR2, AGR3, AHCY, AHCYL2, AHNAK, AIFM1, AIMP1, AIMP2, AK1, AK2, AK3, AK4, AKAP1, AKAP4, AKAP8, AKR1A1, AKR1B10, AKR1C3, AKR7A2, AKR7A3, ALB, ALDH18A1, ALDH1A1, ALDH1B1, ALDH2, ALDH3A1, ALDH3A2, ALDH6A1, ALDH7A1, ALDH9A1, ALDOA, ALDOB, ALDOC, ALMS1, AMPD2, ANKRD36, ANKS4B, ANP32A, ANP32B, ANPEP, ANXA1, ANXA10, ANXA11, ANXA13, ANXA2, ANXA3, ANXA4, ANXA5, ANXA6, ANXA7, AP1B1, AP1G1, AP1M2, AP1S1, AP2A1, AP2B1, AP2M1, AP3B1, AP3D1, APEH, APEX1, API5, APMAP, APOA4, APOL2, APRT, ARCN1, ARF3, ARF4, ARF5, ARFGAP2, ARFGAP3, ARFGEF1, ARHGAP1, ARHGAP17, ARHGAP18, ARHGDIA, ARHGEF10L, ARHGEF16, ARID1A, ARL1, ARL6IP5, ARL8A, ARMC1, ARPC1A, ARPC1B, ARPC2, ARPC3, ARPC4, ARPC5, ARRB1, ASAH1, ASL, ASPH, ASS1, ATAD1, ATAD3A, ATIC, ATL2, ATL3, ATOX1, ATP1A1, ATP1B1, ATP2A2, ATP2B1, ATP5F1A, ATP5F1B, ATP5F1C, ATP5F1D, ATP5ME, ATP5PB, ATP5PD, ATP5PF, ATP5PO, ATP6V1A, ATP6V1B2, ATP6V1C1, ATP6V1D, ATP6V1E1, ATP6V1H, ATRN, ATXN10, ATXN2L, BAG6, BAX, BCAP31, BCAR1, BCAS1, BCKDHA, BCKDK, BCL2L14, BDH1, BLVRB, BOLA2B, BPNT1, BRI3BP, BROX, BSG, BTF3, BUB3, BZW1, BZW2, C1QBP, C1orf116, C6orf132, CA13, CA2, CAB39, CACYBP, CAD, CALD1, CALM1, CALML4, CALR, CAMK2D, CAND1, CANX, CAP1, CAPG, CAPN1, CAPN2, CAPN5, CAPNS1, CAPRIN1, CAPZA1, CAPZA2, CAPZB, CARM1, CARMIL1, CARS1, CASK, CASP3, CASP6, CAST, CAT, CBR1, CC2D1A, CCAR1, CCAR2, CCDC47, CCDC6, CCT2, CCT3, CCT4, CCT5, CCT6A, CCT7, CCT8, CD2AP, CD59, CD63, CDC37, CDC42, CDC42BPB, CDC50A, CDH1, CDH17, CDHR2, CDHR5, CDK5RAP3, CDKN2AIP, CDV3, CEMIP2, CENPE, CES2, CFL1, CGN, CHCHD2, CHCHD3, CHCHD4, CHD4, CHGA, CHMP1A, CHMP2B, CHMP4B, CIAPIN1, CIB1, CKAP4, CKB, CKMT1B, CLCA1, CLIC1, CLIC4, CLINT1, CLMN, CLTA, CLTB, CLTC, CMAS, CMBL, CMPK1, CNDP2, CNN2, CNN3, CNOT12, CNPY2, COA6, COASY, COG4, COG5, COG7, COL17A1, COLGALT1, COMT, COPA, COPB1, COPB2, COPE, COPG1, COPS3, COPS4, COPZ1, COQ3, COQ9, CORO1B, CORO1C, COTL1, COX17, COX4I1, COX5A, COX5B, COX6B1, COX6C, COXFA4L3, CPD, CPNE1, CPNE3, CPOX, CPS1, CPSF6, CPT1A, CPT2, CRACD, CRAT, CRK, CRYBG1, CRYL1, CRYZ, CS, CSDE1, CSE1L, CSRP1, CST3, CSTB, CSTF2T, CTAGE8, CTBP1, CTNNA1, CTNNB1, CTNND1, CTPS2, CTSA, CTSB, CTSD, CTSE, CTSZ, CTTN, CUL3, CXADR, CYB5A, CYB5B, CYB5R1, CYB5R3, CYBRD1, CYC1, CYCS, CYFIP1, CYP2C19, CYP2S1, CYP51A1, DAP3, DARS1, DARS2, DBI, DBNL, DCD, DCLRE1A, DCPH1, DCPS, DCTD, DCTN1, DCTN2, DCTN3, DCTPP1, DDAH1, DDB1, DDC, DDOST, DDRGK1, DDX1, DDX17, DDX21, DDX39B, DDX3X, DDX42, DDX46, DDX5, DDX6, DECR1, DEK, DENND4C, DHCR7, DHRS11, DHRS4, DHRS7, DHX15, DHX9, DIABLO, DIAPH1, DKC1, DLAT, DLD, DLG1, DLST, DMBT1, DNAH6, DNAH9, DNAJA2, DNAJB1, DNAJB11, DNAJC13, DNAJC3, DNAJC7, DNAJC9, DNM1L, DNM2, DNPEP, DOP1B, DPM3, DPP3, DPP4, DPYSL2, DSC2, DSG2, DSP, DST, DSTN, DTYMK, DUSP3, DYNC1H1, DYNC1I2, DYNC1LI2, DYNLL2, DYNLRB1, DZIP1, ECH1, ECHDC1, ECHS1, EDC4, EDF1, EEA1, EEF1A1, EEF1B2, EEF1D, EEF1G, EEF2, EFHD2, EFL1, EFTUD2, EHD1, EHD4, EHHADH, EIF1AY, EIF2B1, EIF2S1, EIF2S2, EIF2S3, EIF3A, EIF3B, EIF3CL, EIF3D, EIF3E, EIF3F, EIF3G, EIF3H, EIF3I, EIF3J, EIF3L, EIF3M, EIF4A1, EIF4A2, EIF4E, EIF4G1, EIF4G2, EIF4H, EIF5, EIF5A, EIF5B, EIF6, ELAVL1, ELMOD2, ELOB, EMD, EML4, ENO1, ENO2, ENSA, EPB41, EPB41L1, EPB41L2, EPCAM, EPHX1, EPHX2, EPPK1, EPRS1, EPS15, EPS15L1, EPS8, EPS8L1, EPS8L2, EPS8L3, ERAP1, ERBIN, ERGIC1, ERLIN2, ERMP1, ERO1A, ERP29, ERP44, ESD, ESYT1, ESYT2, ETF1, ETFA, ETFB, ETFDH, ETHE1, EVPL, EWSR1, EXOC2, EXOC3, EXOC4, EXOC5, EXOC7, EZR, F11R, FABP1, FABP2, FABP5, FADS2, FAM114A1, FAM120A, FAM162A, FAM3C, FAM3D, FARSA, FARSB, FASN, FBL, FBLIM1, FBP1, FBXO2, FCGBP, FCSK, FDFT1, FDPS, FDX1, FDXR, FEN1, FER1L6, FH, FHL2, FKBP4, FLII, FLNA, FLNB, FLOT1, FSCN1, FSIP2, FUBP1, FUBP3, G3BP1, G3BP2, G6PD, GALE, GALK1, GALM, GALNT6, GALNT7, GANAB, GAPDH, GAR1, GARS1, GART, GATM, GBE1, GBF1, GCC2, GCLC, GCN1, GDA, GDI1, GDI2, GDPD3, GET3, GFPT1, GFUS, GGCT, GIP, GIPC1, GLB1, GLG1, GLO1, GLOD4, GLRX, GLRX3, GLRX5, GLS, GLUD1, GLUL, GMDS, GMPPB, GMPR2, GNA11, GNA13, GNAI3, GNAS, GNB1, GNE, GOLGA2, GOLGA3, GOLGA4, GOLGB1, GOLM1, GOLPH3, GORASP2, GOT1, GOT2, GPA33, GPD1, GPD1L, GPD2, GPHN, GPI, GPX1, GPX2, GPX4, GRB2, GRHPR, GRN, GRPEL1, GSDMB, GSN, GSPT1, GSR, GSS, GSTA1, GSTK1, GSTM2, GSTM3, GSTO1, GSTP1, GSTT1, GTF2I, GUCY2C, GUK1, H1-4, H1-5, H2AZ1, H2BC11, H2BC12, H3C12, H4C16, HACL2, HADH, HADHA, HADHB, HAGH, HARS1, HDAC1, HDAC2, HDGF, HDHD3, HDLBP, HEATR5B, HEBP1, HEBP2, HECTD3, HEPH, HEXA, HEXB, HGD, HGS, HIBADH, HIBCH, HID1, HINT1, HINT2, HIPK4, HK2, HKDC1, HLA-A, HLA-C, HLA-DRB1, HMCN1, HMGA1, HMGB1, HMGB2, HMGCL, HMGCS1, HMGN1, HMOX1, HMOX2, HNRNPA0, HNRNPA1, HNRNPA2B1, HNRNPA3, HNRNPC, HNRNPD, HNRNPDL, HNRNPF, HNRNPH1, HNRNPH3, HNRNPK, HNRNPL, HNRNPM, HNRNPR, HNRNPU, HNRNPUL1, HNRNPUL2, HOOK1, HP1BP3, HPCAL1, HPGD, HPRT1, HS1BP3, HSD17B10, HSD17B11, HSD17B12, HSD17B2, HSD17B4, HSDL2, HSP90AA1, HSP90AB1, HSP90B1, HSPA1A, HSPA4, HSPA4L, HSPA5, HSPA8, HSPA9, HSPB1, HSPD1, HSPE1, HSPH1, HTATIP2, HUWE1, HYOU1, IARS1, IARS2, IDE, IDH1, IDH2, IDH3A, IDH3B, IDH3G, IDI1, IFI35, IGF2BP2, IGF2R, IGFBP2, ILF2, ILF3, ILK, IMMT, IMPA1, IMPDH2, INF2, INPP4B, IPO5, IPO7, IQGAP1, IQGAP2, IRF2BP2, IRGQ, IST1, ITGA2, ITGA6, ITGB1, ITGB4, ITLN1, ITPA, ITPR3, IVD, JAKMIP3, JPT1, JUP, KARS1, KHSRP, KIAA1217, KIF13B, KIF20B, KIF5B, KLC4, KPNB1, KRT1, KRT18, KRT19, KRT2, KRT20, KRT6B, KRT7, KRT79, KRT8, KRT9, KTN1, L2HGDH, LACTB2, LAD1, LAMP1, LAMP2, LAMTOR1, LAP3, LARS1, LASP1, LBR, LDHA, LDHB, LETM1, LGALS3, LGALS3BP, LGALS4, LIMA1, LIN7C, LLGL2, LMAN1, LMAN2, LMNA, LMNB1, LMNB2, LMO7, LNPK, LOC102724023, LONP1, LPIN1, LPP, LRBA, LRP1, LRPAP1, LRPPRC, LRRC47, LRRC59, LRRFIP1, LSM4, LSM6, LSM7, LSR, LSS, LTA4H, LUC7L2, LUC7L3, LY75, LYN, LYPLA1, LYPLA2, LYRM7, LYZ, LZIC, M6PR, MACF1, MACROH2A1, MAN2A1, MAN2C1, MANF, MAOA, MAOB, MAP2K1, MAP2K2, MAP2K3, MAP4, MAPK1, MAPK3, MAPRE1, MARCKS, MARCKSL1, MARK2, MARS1, MAT2A, MAT2B, MATR3, MAVS, MBOAT7, MCCC2, MCM2, MCM3, MCTS1, MCU, MDH1, MDH2, MDK, ME1, ME2, MEP1A, METAP2, MGAM2, MIA2, MICAL2, MIF, MISP, MLEC, MME, MMUT, MOB1B, MOCS1, MOGS, MPI, MPST, MRPL1, MRPL12, MRPL18, MRPL37, MRPL44, MRPS18A, MRPS18B, MRPS2, MRPS22, MRPS23, MRPS27, MSH2, MT-CO2, MTA2, MTAP, MTCH2, MTDH, MTHFD1, MTREX, MTTP, MUC1, MUC13, MUC17, MUC2, MUC3A, MUC6, MVD, MVP, MXRA5, MYDGF, MYH10, MYH14, MYH9, MYL12B, MYL3, MYL6, MYO15B, MYO18A, MYO1A, MYO1C, MYO1D, MYO1E, MYO5B, MYO6, MYO7B, MYOF, NAA15, NADSYN1, NAGK, NAMPT, NANS, NAP1L4, NAPA, NAPG, NAPRT, NARS1, NASP, NCBP2, NCBP3, NCKAP1, NCLN, NDRG1, NDUFA10, NDUFA13, NDUFA2, NDUFA5, NDUFA8, NDUFA9, NDUFB10, NDUFB4, NDUFS1, NDUFS2, NDUFS3, NDUFS4, NDUFS5, NDUFS6, NDUFS8, NDUFV1, NDUFV2, NENF, NFKB1, NFU1, NHERF1, NHSL3, NIBAN2, NIT1, NIT2, NME1, NME2, NNT, NOMO3, NONO, NOP56, NOP58, NPC2, NPEPPS, NPM1, NPTN, NQO1, NSDHL, NSF, NSFL1C, NSUN2, NUBP1, NUCB1, NUCLEOLIN, NUDC, NUDCD1, NUDT21, NUDT5, NUMA1, NUP155, NUP93, NUP98, NUTF2, OAT, OCIAD1, OCIAD2, OCLN, OGDH, OLA1, OLFM4, OPA1, OPLAH, OSBP, OTC, OTUB1, OXCT1, P4HA1, P4HA2, P4HB, PA2G4, PABPC1, PACSIN2, PAFAH1B1, PAICS, PAK1, PAK2, PAPSS2, PARK7, PARP1, PARP4, PAXX, PBDC1, PC, PCBP1, PCBP2, PCCA, PCK1, PCK2, PCLO, PCMT1, PCNA, PCNP, PCYOX1, PCYT1A, PCYT2, PDAP1, PDCD10, PDCD4, PDCD6, PDCD6IP, PDE12, PDE1C, PDHA1, PDHB, PDIA3, PDIA4, PDIA5, PDIA6, PDLIM1, PDLIM2, PDLIM5, PDS5B, PDXDC1, PDXK, PDZD2, PEBP1, PEPD, PEX11B, PEX19, PFAS, PFDN6, PFKFB2, PFKL, PFKP, PFN1, PGAM1, PGAM5, PGD, PGK1, PGLS, PGM1, PGM2, PGM3, PGRMC1, PGRMC2, PHB1, PHB2, PHGDH, PICALM, PIGR, PITPNA, PITPNB, PITRM1, PKM, PKN2, PKP2, PKP3, PLBD1, PLCB3, PLEC, PLEKHA7, PLIN3, PLOD1, PLOD2, PLOD3, PLPBP, PLS1, PLS3, PLXNB2, PML, PMM2, PMPCA, PNP, PNPO, POF1B, POR, POTEE, PPA1, PPA2, PPCS, PPIA, PPIB, PPL, PPM1G, PPME1, PPP1CA, PPP1R12A, PPP1R1B, PPP1R7, PPP2CB, PPP2R1A, PPP2R2A, PPP3CA, PPP4R1, PRDX1, PRDX2, PRDX3, PRDX4, PRDX5, PRDX6, PREP, PRKAA1, PRKAG1, PRKAR2A, PRKCD, PRKCSH, PRKDC, PRMT5, PRPF19, PRPF40A, PRPF6, PRPF8, PRPS1, PRPSAP2, PRR14L, PRR15, PRRC1, PRRC2C, PRXL2A, PRXL2B, PSAP, PSAT1, PSMA1, PSMA2, PSMA3, PSMA4, PSMA5, PSMA6, PSMA7, PSMB1, PSMB2, PSMB3, PSMB4, PSMB5, PSMB6, PSMB7, PSMB8, PSMC1, PSMC2, PSMC3, PSMC4, PSMC5, PSMC6, PSMD1, PSMD10, PSMD11, PSMD12, PSMD13, PSMD14, PSMD2, PSMD3, PSMD4, PSMD5, PSMD6, PSME1, PSME2, PSPC1, PTBP1, PTCD3, PTER, PTGR1, PTK2, PTP4A1, PTPA, PTPN11, PTPN12, PTPRF, PTRHD1, PUF60, PURA, PXN, PYCARD, PYCR1, PYGB, PYM1, QARS1, QDPR, QSOX1, RAB10, RAB11B, RAB14, RAB18, RAB1A, RAB1B, RAB27B, RAB2A, RAB35, RAB3GAP2, RAB5C, RAB6A, RAB7A, RAC1, RACK1, RAD23B, RAD50, RALB, RALY, RAN, RANBP2, RANGAP1, RAP1B, RAP2C, RAPH1, RARS1, RBBP4, RBBP7, RBM10, RBM12, RBM14, RBM25, RBM4, RBM8A, RBMX, RBP2, RCC1, RCC2, RCN1, RDH11, REEP6, REG4, RETSAT, RHOC, RHOT2, RHPN2, RMDN1, RNASE1, RNASET2, RNF213, RNH1, RNPEP, ROCK2, RPA1, RPIA, RPL10, RPL10A, RPL11, RPL12, RPL13, RPL13A, RPL14, RPL15, RPL17, RPL18, RPL18A, RPL19, RPL21, RPL22, RPL23, RPL23A, RPL24, RPL26, RPL27, RPL27A, RPL28, RPL29, RPL3, RPL30, RPL31, RPL32, RPL35A, RPL36, RPL36A, RPL38, RPL4, RPL5, RPL6, RPL7, RPL7A, RPL8, RPLP0, RPLP2, RPN1, RPN2, RPS10, RPS11, RPS12, RPS13, RPS14, RPS15A, RPS16, RPS17, RPS18, RPS19, RPS2, RPS20, RPS21, RPS24, RPS25, RPS26, RPS27A, RPS27L, RPS3, RPS3A, RPS4X, RPS5, RPS6, RPS6KA1, RPS6KA3, RPS7, RPS8, RPS9, RPSA, RRAS2, RRBP1, RRP12, RSL1D1, RTCB, RTF1, RTN4, RTRAF, RUVBL1, RUVBL2, S100A10, S100A11, S100A14, S100A16, S100A4, S100A6, SACK1B, SACM1L, SAE1, SAFB, SAR1A, SARNP, SARS1, SBDS, SCAMP2, SCARB2, SCD, SCFD1, SCIN, SCP2, SCRIB, SCRN1, SDCBP, SDF4, SDHA, SDHB, SEC11A, SEC13, SEC16A, SEC22B, SEC23A, SEC23IP, SEC24C, SEC31A, SEC61A1, SEC61B, SEC62, SELENBP1, SEPTIN11, SEPTIN2, SEPTIN7, SEPTIN9, SERBP1, SERPINB1, SERPINB5, SERPINB6, SERPINB9, SERPINH1, SET, SF3A1, SF3A3, SF3B1, SF3B2, SF3B3, SFN, SFPQ, SFXN1, SFXN3, SGPL1, SH3BGRL, SH3GL1, SH3GLB2, SH3KBP1, SHMT1, SHMT2, SHROOM3, SHTN1, SI, SIAE, SKP1, SLC12A2, SLC12A7, SLC16A1, SLC16A3, SLC25A10, SLC25A13, SLC25A20, SLC25A22, SLC25A24, SLC25A3, SLC25A5, SLC2A1, SLC35B2, SLC3A2, SLC4A4, SLC67A1, SLC6A8, SLIRP, SLK, SLMAP, SMARCA5, SMARCC1, SMC1A, SMC3, SMIM24, SMS, SNAP23, SND1, SNRNP200, SNRNP70, SNRPA1, SNRPB, SNRPB2, SNRPD2, SNTB1, SNU13, SNW1, SNX1, SNX12, SNX2, SNX4, SNX6, SNX9, SOD1, SON, SORD, SPAG9, SPATS2L, SPCS2, SPEN, SPINK1, SPINK4, SPINT1, SPP1, SPR, SPTAN1, SPTBN1, SPTLC1, SPTLC2, SQOR, SRC, SRI, SRP14, SRP68, SRP72, SRP9, SRPRB, SRRM1, SRRM2, SRRT, SRSF1, SRSF11, SRSF2, SRSF3, SRSF5, SRSF6, SSB, SSBP1, SSH3, SSR4, SSRP1, ST13, STARD10, STAT1, STAT3, STAT6, STIP1, STK26, STK39, STMN1, STOML2, STRAP, STRN3, STT3A, STT3B, STX4, STX7, STXBP2, STXBP3, SUB1, SUCLA2, SUCLG1, SUCLG2, SUGT1, SULT1A3, SULT1B1, SULT1C2, SUMF2, SUN1, SUPT16H, SUPT6H, SURF4, SWAP70, SYAP1, SYNCRIP, SYNE1, SYNE2, SYNGR2, SYNJ2BP, SYPL1, TACSTD2, TAF15, TAGLN2, TALDO1, TAP1, TARDBP, TARS1, TBC1D8B, TBCA, TBCB, TBCD, TBL1XR1, TBL2, TCEA1, TCERG1, TCOF1, TCP1, TECR, TES, TEX264, TF, TFAM, TFF2, TFF3, TFG, TFRC, TGM2, THEM6, THRAP3, THUMPD1, TIMM44, TIMM8B, TJP1, TJP2, TJP3, TKFC, TKT, TLN1, TM9SF2, TM9SF3, TM9SF4, TMED10, TMED2, TMED4, TMED7, TMED9, TMOD3, TMPO, TMX1, TNIK, TNPO1, TOM1, TOMM40, TOMM70, TOP1, TOR1AIP2, TP53I3, TPD52, TPD52L2, TPI1, TPM1, TPM2, TPM3, TPM4, TPMT, TPP2, TPR, TPT1, TRA2B, TRAM1, TRAP1, TRAPPC3, TRIM16, TRIM25, TRIM28, TRIR, TRMT10C, TSG101, TSN, TSNAX, TST, TTC38, TTLL12, TTN, TUBA1B, TUBA1C, TUBA4A, TUBB, TUBB4B, TUFM, TWF1, TWF2, TXN, TXNDC17, TXNDC5, TXNL1, TXNRD1, U2AF2, UBA1, UBA3, UBA6, UBAP2L, UBE2K, UBE2L3, UBE2M, UBE2N, UBE2V2, UBE2Z, UBL4A, UBR3, UBR4, UBXN4, UCHL3, UCHL5, UFL1, UGDH, UGGT1, UGP2, UGT1A1, UGT2B17, UMPS, UNC45A, UPF1, UQCRB, UQCRC1, UQCRC2, UQCRFS1, UQCRH, USH1C, USO1, USP14, USP5, USP7, USP9X, VAPA, VAPB, VARS1, VASP, VAT1, VAV2, VBP1, VCL, VCP, VDAC1, VDAC2, VDAC3, VIL1, VILL, VNN1, VPS26A, VPS29, VPS35, VPS37B, VPS4B, VSNL1, VTA1, VWA5A, WASF2, WASHC2A, WASL, WDFY1, WDR1, XDH, XPNPEP1, XPO1, XPO7, XRCC5, XRCC6, YARS1, YBX1, YES1, YKT6, YWHAB, YWHAE, YWHAG, YWHAH, YWHAQ, YWHAZ, ZC3H18, ZC3HAV1, ZNF207, ZYX
